Paper: PMC4437507
Gene lists read by software from the paper's tables and supplementary files (Rummagene). Names were converted to human gene symbols, whatever the organism studied; row order is not kept.

Column: v1.xml-Table_1-Gene_from_MAPcL; v1.xml-Table_3-Autoantibody
Genes (20): SPINT2 SPON2 CD320 SSR2 CST2 BSG SUSD2 GFRA1 GRN EPHA2 DKK1 LAMC2 LRRC15 CDH3 ERBB2 ANGPTL4 LGALS1 LRP10 MUC1 IGFBP2
